Paper: PMC13072551
Gene lists read by software from the paper's tables and supplementary files (Rummagene). Names were converted to human gene symbols, whatever the organism studied; row order is not kept.

Column: 13073_2026_1616_MOESM1_ESM.xlsx-Table_S19-Table_S19_Genes_differentially_expressed_between_the_deviating_and_the_remainder_of_the_luminal_cells_in_Chen_et_al_2021
Genes (1229): AAMDC ABHD12 ABRACL ACAT1 ACKR3 ACOT7 ACSL5 ACTB ACTL6A ACTN1 ACTN4 ACYP1 ADAM15 ADD3 ADGRB2 ADISSP ADRA2A AGR3 AHR AIF1L AKAP12 ALDH16A1 ALYREF AMH AMTN ANAPC11 ANAPC5 ANKRD11 ANKRD30A ANKRD36C ANLN ANP32B ANP32E ANXA2 AP2B1 AP2M1 AP2S1 APOBEC3B APOLD1 APPL1 ARF5 ARHGAP11A ARHGAP11B ARHGAP19 ARHGAP33 ARHGEF39 ARL4A ARL6IP1 ARL6IP4 ARPC1A ARPC5L ARPP19 ARRB2 ASF1B ASPM ASRGL1 ASXL1 ATAD2 ATAD5 ATF7IP ATP1B3 ATP2C2 ATP5IF1 ATP5MC1 ATP5MC3 ATP5PB ATP5PD ATP5PF ATP5PO ATP8B3 AUNIP AURKA AURKAIP1 AURKB AXIN2 B4GALT1 BABAM1 BAG1 BANF1 BARD1 BAX BAZ1B BCL2L12 BCL7C BEX3 BIRC5 BLM BLOC1S1 BMAL2 BOLA3 BORA BRCA1 BRCA2 BRD4 BRD7 BRD8 BRI3 BRI3BP BRIP1 BRME1 BTF3 BTG3 BUB1 BUB1B BUB3 C12orf75 C18orf54 C19orf81 C1QL1 C21orf58 C4orf46 CACUL1 CACYBP CALM1 CALM2 CALM3 CAMTA1 CARHSP1 CASP6 CBR3 CBX1 CBX2 CBX3 CBX5 CCAR1 CCDC14 CCDC150 CCDC167 CCDC18 CCDC34 CCDC6 CCDC74A CCDC88A CCHCR1 CCNA2 CCNB1 CCNB2 CCNE2 CCNF CCP110 CCT2 CCT5 CCT6A CCT7 CCT8 CD47 CD59 CD99 CDC20 CDC25A CDC25B CDC25C CDC45 CDC6 CDC7 CDCA2 CDCA3 CDCA4 CDCA5 CDCA7 CDCA8 CDH24 CDK1 CDK16 CDK2 CDK2AP1 CDK4 CDK5RAP2 CDKN2A CDKN2C CDKN2D CDKN3 CDT1 CENPA CENPE CENPF CENPH CENPI CENPK CENPL CENPM CENPN CENPO CENPP CENPS CENPS-CORT CENPU CENPW CEP128 CEP131 CEP15 CEP152 CEP192 CEP350 CEP43 CEP55 CEP57L1 CEP70 CEP78 CEP85 CEP97 CFAP119 CFAP20DC CFAP36 CFL1 CFLAR CHAC2 CHAF1A CHAF1B CHCHD2 CHD4 CHEK1 CHEK2 CHPT1 CHTF18 CIP2A CISD3 CIT CKAP2 CKAP2L CKAP5 CKB CKLF CKS1B CKS2 CLN6 CLSPN CLTA CMC2 CNIH2 CNIH4 CNKSR3 CNOT1 CNTLN CNTRL CNTROB COMMD4 COMTD1 COPRS COQ2 CORO1C COX17 COX20 COX5A COX7A2 COX8A COXFA4L3 CPAP CPSF6 CRABP2 CRAT CRIP2 CRISP3 CRISPLD1 CS CSE1L CSNK2B CSTF2 CTBP1 CTBP2 CTNNA1 CTNNAL1 CTNNB1 CTNNBL1 CTSV CTXN1 CXADR CYB5B CYCS CYP4X1 DARS2 DAZAP1 DBF4 DBP DCAF11 DCAF15 DCAF7 DCK DCLK1 DCP2 DCTN3 DCTPP1 DDB2 DDIAS DDT DDX11 DDX39A DEK DEPDC1 DEPDC1B DERL3 DHFR DHRS2 DIAPH1 DIAPH3 DIO1 DKC1 DLGAP5 DMAC1 DNA2 DNAAF3 DNAJC8 DNAJC9 DNMT1 DNMT3B DONSON DPF1 DPY30 DPYSL2 DRC10 DSCC1 DSN1 DSP DST DTL DTYMK DUSP23 DUT DYNC2I2 DYNLL1 DYNLT1 DYNLT2B E2F1 E2F2 E2F3 E2F7 E2F8 EBP EBPL ECHS1 ECI1 ECI2 ECT2 EEF1AKMT2 EEF1B2 EFCAB11 EFHD2 EIF3F EIF4E EIF4EBP1 EIF4EBP2 EIF4G2 EIF5A ELOC EMC9 EME1 EMP2 ENHO ENO1 ENSA ENY2 EPB41L2 EPHB3 EPHB4 EPPK1 ERCC6L ERH ERICH2 ERVH48-1 ESCO2 ESPL1 ETFB ETV6 EXO1 EZH2 F11R FAABTP FAM107B FAM111B FAM184A FAM216A FANCA FANCB FANCC FANCD2 FANCG FANCI FANCM FBLN1 FBLN7 FBXL20 FBXO43 FBXO45 FBXO5 FDPS FDXR FEN1 FGF7 FGFR1 FIGNL1 FILIP1 FIRRM FLNA FLOT1 FLVCR2 FN3KRP FOXM1 FUBP1 G2E3 GAL GAMT GAPDH GAS2L3 GCA GCHFR GCNT1 GEMIN6 GEN1 GGCT GGH GINS1 GINS2 GINS3 GINS4 GIT1 GLCCI1 GLRX3 GLRX5 GLUL GMDS GMNN GMPS GNAS GOLIM4 GOT1 GOT2 GPR19 GPRIN1 GPSM2 GPX4 GRK6 GSPT1 GSTA4 GSTO1 GTSE1 GUSB H1-10 H1-5 H2AC11 H2AC14 H2AX H2AZ1 H2AZ2 H2BC11 H3-3A H3C2 H4C3 HACL2 HADH HAGH HAT1 HAUS1 HAUS8 HDAC2 HDGF HELLS HES6 HIF1A HINT2 HIRIP3 HJURP HLTF HMCES HMGB1 HMGB2 HMGB3 HMGN1 HMGN2 HMGN3 HMGN5 HMMR HNRNPA1 HNRNPA2B1 HNRNPA3 HNRNPAB HNRNPC HNRNPD HNRNPF HNRNPH1 HNRNPH3 HNRNPK HNRNPM HNRNPR HNRNPU HNRNPUL1 HNRNPUL2 HP1BP3 HPRT1 HRAS HROB HSBP1 HSD17B6 HTT HYLS1 IDH2 IFI27L1 IFT122 IFT25 IFT81 IL17RB ILF2 ILF3 IMMP1L IMPA2 INCENP INPP5J IPO9 IQGAP3 IRAK1 IRF6 ISYNA1 ITGAE ITGB1BP1 ITGB3BP ITPR3 JPT1 KANK2 KATNAL1 KATNAL2 KCTD3 KHDRBS1 KIF11 KIF14 KIF15 KIF18A KIF18B KIF20A KIF20B KIF23 KIF24 KIF2C KIF4A KIFC1 KLHDC3 KMT5A KNL1 KNSTRN KNTC1 KPNA2 KPNB1 KRAS KRR1 KRTCAP2 LAGE3 LAMTOR2 LBH LDHA LIG1 LIN9 LKAAEAR1 LLGL2 LMF2 LMNB1 LMNB2 LRFN2 LRR1 LRRC75A LRRCC1 LRRFIP1 LSM2 LSM3 LSM4 LSM5 LSM7 LSM8 LYAR LYPD6B LYZ MACROH2A1 MAD2L1 MAD2L2 MAP4K4 MARCKS MASTL MAVS MBD3 MBNL1 MCM10 MCM2 MCM3 MCM4 MCM5 MCM6 MCM7 MCM8 MCMBP MCUB MDC1 MDH1 MDM2 MEA1 MED1 MED30 MELK METTL26 METTL5 MEX3A MGME1 MICAL2 MIF MIS18A MIS18BP1 MKI67 MKKS MMS22L MND1 MNS1 MORF4L2 MPHOSPH9 MRE11 MRPL18 MRPL23 MRPL27 MRPL37 MRPL51 MRPS11 MRPS16 MRPS22 MRPS25 MRPS33 MSH2 MSRB2 MTCL2 MTFR2 MTHFD1 MTPN MTURN MXD3 MYADM MYBL1 MYBL2 MYEF2 MYH9 MYL6 MYO19 MYO5C MZT1 MZT2A MZT2B NAA38 NABP2 NAP1L1 NAP1L4 NASP NAV2 NCAPD2 NCAPG NCAPG2 NCAPH NCAPH2 NCOR2 NDC1 NDC80 NDE1 NDUFA2 NDUFAB1 NDUFAF8 NDUFB1 NDUFB11 NDUFB4 NDUFC2 NDUFV1 NEDD8 NEIL3 NEK2 NELFE NEMP1 NEMP2 NENF NES NEURL1B NFATC2IP NHERF1 NHP2 NID1 NINJ1 NKAP NKD1 NMU NONO NOPCHAP1 NOTCH3 NPC2 NPW NRCAM NRGN NRM NSD2 NT5DC2 NUCKS1 NUDCD2 NUDT1 NUDT21 NUDT5 NUF2 NUP107 NUP155 NUP37 NUP50 NUP62CL NUSAP1 NUTF2 OARD1 OAS3 OAZ1 OCIAD2 ODAM ODC1 OIP5 OLFM1 OR2B6 ORC1 ORC6 PA2G4 PABIR2 PABPC4 PABPN1 PAFAH1B3 PAICS PALD1 PAQR4 PARP1 PARPBP PAXX PBK PCBD1 PCBD2 PCBP2 PCLAF PCNA PCNT PDAP1 PDCD4 PDCD5 PDE10A PDLIM1 PERP PFKP PFN1 PGAM1 PGC PGK1 PGM5 PGP PHACTR2 PHF19 PHF7 PHGDH PHGR1 PHPT1 PIAS2 PIDD1 PIF1 PIK3R3 PIM1 PIMREG PKM PKMYT1 PKN3 PLA2G4C PLAGL1 PLCH1 PLCXD1 PLK1 PLK4 PLOD2 PLP2 PMM1 POC1A POLA2 POLD1 POLD2 POLD3 POLE2 POLE3 POLH POLQ POLR1D POLR1G POLR2F POLR2H POLR2J PPIA PPIF PPIH PPM1G PPP1CC PPP1R1B PPP2R5C PPP2R5D PRAC2 PRC1 PRDX2 PRDX3 PRIM1 PRKDC PRPS2 PRR11 PRR15 PRRG4 PSIP1 PSMA2 PSMA4 PSMA5 PSMA7 PSMB1 PSMB2 PSMB3 PSMB4 PSMB5 PSMC3 PSMC3IP PSMD2 PSMD7 PSME2 PSMG2 PSMG3 PSPH PSRC1 PTBP1 PTBP3 PTGES3 PTMA PTMS PTPN12 PTPRS PTTG1 PXMP2 PXMP4 QSOX1 RAB13 RABL6 RAC1 RACGAP1 RACK1 RAD1 RAD21 RAD23B RAD51 RAD51AP1 RAD54B RAD54L RALBP1 RALY RAN RANBP1 RANGAP1 RASSF6 RBBP7 RBBP8 RBL1 RBM14 RBM15B RBM17 RBM8A RBMX RBX1 RCC1 RCC2 RDH10 RDM1 RECQL RECQL4 REEP3 REEP4 RELT REPIN1 RFC2 RFC3 RFC4 RFC5 RFWD3 RGS12 RHEB RHNO1 RHOA RHOBTB1 RHOBTB3 RIBC2 RIPPLY3 RMI1 RMI2 RNASEH2A RNASEH2C RNF157 RNF168 RNF26 RNF32 RNF43 RNF5 RNFT2 ROBO1 ROPN1B RPA2 RPA3 RPL11 RPL12 RPL13 RPL13A RPL14 RPL15 RPL18 RPL18A RPL19 RPL23 RPL23A RPL26L1 RPL27 RPL27A RPL28 RPL29 RPL30 RPL32 RPL35 RPL37 RPL37A RPL39 RPL39L RPL6 RPL7 RPL7A RPL9 RPLP0 RPLP1 RPLP2 RPRML RPS10 RPS11 RPS12 RPS14 RPS15A RPS16 RPS17 RPS18 RPS19 RPS2 RPS20 RPS21 RPS23 RPS24 RPS27A RPS27L RPS29 RPS3 RPS3A RPS4X RPS5 RPS6 RPS7 RPS8 RPS9 RPSA RRM1 RRM2 RTF1 RTKN2 RUMY2 RUMY3 RUMY4 RUVBL1 RUVBL2 S100A10 S100A11 SAC3D1 SACK1D SAE1 SAMD1 SAMD15 SAP30 SAPCD2 SASS6 SCARA3 SCGB1A1 SCLT1 SCNN1B SCRIB SDC1 SEC11A SEL1L SEMA3F SEPHS1 SERBP1 SERTAD4 SESN3 SET SF3B5 SF3B6 SFPQ SFTPA2 SGO1 SGO2 SH3BP1 SHCBP1 SHH SHMT1 SIVA1 SKA1 SKA2 SKA3 SKP2 SLC16A14 SLC25A10 SLC25A19 SLC25A3 SLC25A39 SLC25A5 SLC29A1 SLC38A11 SLC7A1 SLF1 SLFN13 SLTM SMARCA4 SMC1A SMC1B SMC2 SMC3 SMC4 SMTN SMYD2 SNF8 SNRNP25 SNRPA SNRPB SNRPB2 SNRPC SNRPD1 SNRPD2 SNRPD3 SNRPE SNRPF SNRPG SNX5 SOD1 SOX4 SOX9 SPA17 SPAG5 SPATA33 SPC24 SPC25 SPDL1 SPECC1 SPINK1 SPTBN1 SRGAP2 SRGAP2B SRI SRP9 SRPK1 SRRT SRSF3 SRSF9 SSB SSBP1 SSH2 SSNA1 SSRP1 STIL STK24 STMN1 STOML2 STRBP SUB1 SULT2B1 SUMO2 SUPT16H SUV39H1 SUZ12 SWI5 SYBU SYCE2 SYNE2 SYTL2 TACC3 TAF15 TAGLN2 TBC1D31 TBCA TBCB TCF19 TCIM TDP1 TEDC1 TEDC2 TESMIN TEX30 TFDP1 TFDP2 TFF1 THOC3 THOC7 TICRR TIMELESS TIMM10 TIMP2 TIPE1 TK1 TLCD3B TM4SF1 TMEM106C TMEM107 TMEM14B TMEM160 TMEM179 TMEM217 TMEM237 TMEM54 TMEM97 TMPO TMSB10 TMSB15A TMSB4X TMT1A TNFRSF19 TOMM40 TOMM5 TONSL TOP2A TOP3A TOPBP1 TOX2 TOX3 TP53 TP53I13 TPBG TPGS2 TPI1 TPM3 TPR TPRKB TPT1 TPX2 TRAIP TRIAP1 TRIM28 TRIM59 TRIM69 TRIOBP TRIP13 TRIR TRMU TROAP TSHZ2 TTC1 TTF2 TTK TUBA1B TUBA1C TUBB TUBB4B TUBG1 TULP3 TXN TXNL4A TYMS UBA52 UBAC1 UBALD2 UBAP2 UBE2C UBE2D2 UBE2I UBE2K UBE2S UBE2T UBP1 UCP2 UHRF1 UNG UQCC2 UQCC5 UQCRFS1 UQCRH UQCRQ USP1 USP22 UXT VANGL1 VASH2 VDAC3 VKORC1 VPS29 VPS35 VRK1 WASF2 WASHC3 WDHD1 WDR1 WDR54 WDR62 WDR76 WEE1 WNK2 WRAP53 XPO1 XRCC1 XRCC2 XRCC3 XRCC5 XRCC6 YBX1 YBX2 YEATS4 YPEL1 YWHAE YWHAH YWHAQ ZDHHC12 ZKSCAN1 ZMAT2 ZMYND10 ZNF165 ZNF207 ZNF219 ZNF257 ZNF273 ZNF367 ZNF530 ZNF695 ZNF714 ZNF724 ZNF726 ZNF738 ZNF850 ZNF93 ZNRF3 ZWILCH ZWINT

Column: 13073_2026_1616_MOESM1_ESM.xlsx-Table_S23-Table_S23_Genes_differentially_expressed_between_the_deviating_and_the_remainder_of_the_endothelial_cells_in_Chen_et_al_2021
Genes (863): AAK1 ABCC4 ABHD3 ABI3BP ABL2 ABLIM1 ACVRL1 ADAM15 ADAMTS1 ADAMTS6 ADD1 ADI1 ADIPOR2 ADRA2C ADRB2 AGPAT1 AHCYL2 AIDA AIF1L AK1 AKAP13 AKR1B1 AKR1C3 ALCAM ALDH1A1 ALS2CL ALYREF AMD1 AMN1 ANK1 ANKRD28 ANKRD33B ANXA3 APCDD1 APLP1 APOA1 APOBEC3C ARAP2 ARC ARF4 ARGLU1 ARHGAP4 ARHGEF5 ARID5A ARL15 ARL3 ARL5B ARL6IP5 ARMCX2 ARRDC3 ARSJ ASPNAT ASRGL1 ASS1 ATAD1 ATF3 ATP13A3 ATP1A1 ATP2A3 ATP2B2 ATP6AP1 ATP6V0E1 B3GALNT1 B3GNT8 B4GALT1 BACC1 BACH2 BBC3 BCAP29 BCL3 BCL6 BECN1 BGN BHLHE40 BIRC3 BMX BPGM BRPF3 BST2 BTC BTG2 C19orf33 C1QTNF3 C1orf21 C1orf226 C2CD4B C8orf33 CABCOCO1 CACFD1 CALM1 CALM2 CALU CAMK2D CAP2 CAPZA2 CARD16 CARMIL1 CASTOR1 CASZ1 CAV1 CAVIN1 CBFA2T3 CBLN2 CBX1 CCDC3 CCDC88C CCDC91 CCDC9B CCL2 CCN1 CCN2 CCNL1 CCNT1 CCSER2 CD24 CD2BP2 CD46 CD47 CD53 CD55 CD58 CD83 CDC42BPA CDC42EP3 CDIP1 CDK14 CDKN1A CDKN1B CDO1 CDV3 CEBPB CELF2 CEP131 CEP68 CFAP36 CFAP91 CFH CGNL1 CHD3 CHIC2 CHLSN CHMP4B CHN2 CHPT1 CHST3 CHSY1 CIMAP1B CKAP4 CKB CKS2 CLDN10 CLDN15 CLDN5 CLEC14A CLIC5 CLMN CLN5 CLNS1A CLU CMTM6 CNDP2 CNOT12 CNTN3 COBLL1 COL5A2 COL8A1 COX17 CPAMD8 CRADD CREB5 CREBRF CREM CRIP1 CRIP2 CSRNP1 CTDSPL CTSO CTSS CTSZ CTTNBP2NL CXCL1 CXCL12 CXCL2 CXCL3 CXCL8 CYB5B CYB5R3 CYBRD1 CYP1B1 CYSTM1 CYTH3 DACH1 DAP DBNL DDAH2 DDIT3 DDIT4 DDR1 DDR2 DENND11 DEPP1 DGKE DHH DIO3 DIPK2A DKK2 DMD DNAJB1 DNAJB4 DNAJB9 DNTTIP2 DOCK9 DPP7 DRAM1 DST DSTN DUSP1 DUSP11 DUSP8 DYNLT3 DZIP1 ECE1 EDN1 EEF1E1 EFNA5 EFNB2 EGR1 EGR3 EHD1 EHD2 EIF4A3 EIF4E ELF1 ELN EMP2 EMP3 ENO2 ENPP2 ENPP4 ENTPD2 EPDR1 EPHA4 EPS8 ERC1 ERRFI1 EVL EWSR1 EXOC6 EXOC6B F11R FAM107A FAM120B FAM89A FBLIM1 FBLN2 FBLN5 FBN1 FBXO17 FBXO34 FDFT1 FES FEZ2 FGF18 FGF2 FGFR3 FGGY FGL2 FHL2 FILIP1L FKBP1A FLNB FLNC FN1 FNBP1 FNIP2 FOS FOSB FOXC1 FOXN2 FOXN3 FOXS1 FRMD4B FSTL1 FTH1 FTL FUT8 GABARAPL1 GABARAPL2 GADD45A GADD45B GARRE1 GAS2L1 GAS6 GATA2 GATA6 GCH1 GCHFR GFOD1 GIPC2 GJA4 GJA5 GLIPR2 GLUL GMDS GMNN GNAI2 GNAZ GNB1 GNPTAB GOLM2 GPR17 GPR176 GPRC5A GPX3 GRB14 GSTO1 GUCY1A1 GUCY1B1 H3-3B HBP1 HCFC1R1 HEG1 HELB HERPUD1 HES4 HEXIM1 HEY1 HEY2 HHEX HIF3A HINT2 HIP1 HIP1R HMCN2 HMGCS1 HOXD10 HOXD9 HPGD HPS5 HS6ST1 HSD17B12 HSP90AA1 HSPA12B HSPA1A HSPA1B HSPA2 HSPA6 HSPA8 HSPB1 HSPH1 HTRA3 HYAL1 ICAM1 ICAM2 ICAM4 ID4 IDO1 IER2 IER3 IER5 IFI27 IFI27L2 IFI44L IFI6 IFITM3 IFNGR1 IGF1R IGF2 IGFBP3 IL11RA IL32 IL33 IMPG2 INKA2 INPP5K INSIG1 INTS6 IRAK2 IRF6 ISYNA1 ITGA3 ITGAV ITPK1 ITPR1 ITPR2 ITPRID2 ITSN2 JADE1 JAG1 JAG2 JAM2 JCAD JUN JUNB JUND KAT6A KAZALD1 KBTBD2 KCND1 KCNJ12 KCNJ2 KCNN4 KCNQ2 KCTD12 KCTD20 KDM6B KIAA1549L KIF13B KLF10 KLF12 KLF2 KLF6 KLHL21 KLRD1 KPNA2 KRT10 LAMA2 LAP3 LDLR LEPR LGALS1 LGALS3 LGALS3BP LGMN LHFPL6 LIMA1 LMO2 LPCAT2 LRIG1 LRIG3 LRRC8A LRRN2 LSR LTBP1 LTBP4 LTC4S LURAP1 LY6G5C LYPD6B MACROH2A2 MAFB MAFF MAGEH1 MALL MAML1 MAP4 MAP4K3 MAPK14 MARVELD2 MAST4 MBNL1 MCF2 MCL1 MCTP1 MDK MECOM MED4 MEDAG MEIS2 MERTK MFNG MIDN MKRN1 MLLT1 MLLT3 MMEL1 MMP2 MMP28 MMRN2 MOB3B MPPED2 MRC2 MRPL33 MRPL39 MRPS18C MRPS6 MSI2 MSMB MSRB3 MSX1 MT1A MT1E MT1M MT1X MT2A MTCH1 MTRF1L MXD4 MYADM MYEF2 MYLIP MYO7B MYOF MYRIP MYZAP NALF1 NBEA NDRG4 NDUFA7 NEBL NECTIN3 NENF NFAT5 NFIX NFKB1 NFKBIA NFKBID NHERF2 NICOL1 NKAIN2 NMUR2 NNMT NOG NOS1 NOS1AP NPNT NPR3 NPTN NPTXR NR3C1 NR4A1 NR4A2 NR4A3 NRARP NRN1 NSG1 NTHL1 NTN1 NUDT14 NUDT16 NUDT4 NXF1 OCIAD2 OCLN ODAM OLFM3 OMD OPTN ORAI1 OSER1 OSGIN2 P4HTM PACSIN2 PAF1 PAK4 PALLD PALMD PAPSS2 PARVA PARVB PCDH1 PCDH11X PCDH11Y PCMTD1 PCSK5 PCTP PDCD4 PDE3A PDLIM4 PDPR PDZD2 PDZRN3 PELI1 PEMT PEPD PEX2 PFKFB3 PGM1 PGRMC2 PHLDA1 PI16 PIK3C2B PIM1 PIP5K1B PIR PITPNB PKN3 PKP2 PLA2G4A PLAC9 PLCB4 PLCG2 PLD1 PLEKHA2 PLEKHB2 PLEKHF2 PLK3 PLLP PLPP1 PLS3 PLTP PLXDC2 PLXNA3 PMVK PNMA1 PNP PNPLA1 POLB POLN POLR2G POLR2M POMP POR POU3F1 PPA1 PPM1D PPP1CB PPP1R14A PPP1R15A PPP1R15B PPP3CA PPP4R3B PPT2 PRDM16 PRKX PROCR PRRG4 PRXL2C PSIP1 PSMC3 PSMD7 PSORS1C1 PTEN PTGER4 PTGS2 PTHLH PTMS PTP4A2 PTPN12 PTPN14 PTPRB PTPRJ PTPRM PTTG1IP RAB34 RAB6B RAB7A RAMP2 RAPGEF5 RASD1 RASL10A RASSF4 RBM24 RCAN1 RENBP RFC3 RGS3 RHOB RIPOR2 RIT1 RNASE1 RND3 RNF11 RNF144B RNF8 ROBO3 ROR1 RPN2 RPS6KA3 RPS6KA5 RRAD RRAS RSPO3 RTL8A RTN4R RUSC1 RXFP1 S100A4 S100A6 S1PR1 SAT1 SCD5 SCIN SCML1 SDAD1 SDC3 SDHB SEC11C SEC14L2 SEC22C SEL1L3 SELENON SELENOW SEMA3G SEMA7A SERPINB6 SERPINE2 SERPING1 SESN1 SETBP1 SEZ6L2 SFRP4 SFT2D2 SGSH SH3PXD2B SH3RF1 SHROOM1 SIDT1 SIPA1L2 SLAIN1 SLC14A1 SLC16A14 SLC16A4 SLC16A9 SLC45A4 SLC48A1 SLC4A4 SLC6A3 SLCO4A1 SLFN11 SLITRK4 SMAD2 SMAD3 SNCAIP SNX18 SORT1 SOS1 SOX13 SOX17 SOX5 SOX7 SPECC1 SPEG SPTAN1 SQOR SRGN SRP14 SSTR1 SSX2IP ST6GALNAC1 STARD3NL STC1 STEAP1 STMN1 STOM STUB1 STX10 STX11 STX12 STXBP6 SULF1 SULT1B1 SWAP70 SYNGR2 SYNJ2 SYNPO SYT1 SYT11 TAGLN2 TAMALIN TBC1D1 TBC1D10A TBL1X TBX3 TCEAL3 TCF7L1 TCF7L2 TCN2 TEAD1 TEK TENT5A TES TFRC TGM2 TGOLN2 THAP2 THBD THRA THSD4 THSD7A TIFA TIMP2 TIMP3 TIMP4 TIPARP TIPIN TJP1 TLE1 TLE5 TLK1 TM4SF1 TM6SF1 TM7SF3 TMBIM1 TMC7 TMED10 TMEM100 TMEM106C TMEM120A TMEM164 TMEM178A TMEM245 TMEM43 TMEM47 TMEM64 TMSB10 TMSB4X TMTC1 TMX4 TNFAIP3 TNFAIP8 TNFRSF10A TNFRSF10D TNFRSF12A TNFRSF19 TNFRSF1B TNFRSF8 TNIP1 TNS1 TOB1 TOB2 TOX TOX2 TPM2 TRABD2A TRAPPC2L TSC22D1 TSC22D2 TSC22D3 TSN TSPAN2 TSPAN9 TSPO TTC28 TUBB4B TUSC2 TUSC3 UAP1 UBB UBE2H UBE2S UBL7 UBR5 USP53 USP54 UTRN VAMP8 VANGL2 VCAM1 VDAC3 VEGFC VIM VMP1 WASHC3 WEE1 WIPF3 WLS WNT5B WSB1 YBX3 YME1L1 YPEL5 ZBTB10 ZBTB38 ZC3H12A ZCCHC17 ZDHHC20 ZEB2 ZFP36 ZFYVE21 ZNF274 ZNF541 ZNFX1
